Paper: PMC3287919
Gene lists read by software from the paper's tables and supplementary files (Rummagene). Names were converted to human gene symbols, whatever the organism studied; row order is not kept.

Column: 1753-6561-5-S9-S79.nxml--Gene
Caption: The mean size of pedigrees was 87.**1**  Power for association using whole-exome or linkage region sequencingVEGFCELAVL4KDRFLT1HIF3AARNTVEGFAHIF1A
Genes (8): KDR, HIF3A, ELAVL4, HIF1A, FLT1, VEGFC, ARNT, VEGFA
